Source: Rummagene, which extracts columns of genes from supplementary tables. Genes are given as human symbols even where the study used another organism, and not in the table's order.

Genes (19): APOB XIRP2 PCLO RYR2 COL11A1 ANK2 FLG NAV3 ZNF536 MUC16 CSMD3 FAT3 ZFHX4 LRP1B CSMD1 SPTA1 KRAS USH2A TTN
Column: IFSO_A_2735376_SM1967.pdf-0-TP53

Genes (18): MUC16 ZFHX4 FAT3 COL11A1 XIRP2 CSMD3 NAV3 FLG RYR2 LRP1B USH2A ANK2 KRAS ZNF536 SPTA1 PCLO APOB CSMD1
Column: IFSO_A_2735376_SM1967.pdf-0-T

Genes (17): APOB SPTA1 ZNF536 ANK2 RYR2 USH2A ZFHX4 KRAS XIRP2 LRP1B FLG MUC16 PCLO CSMD3 CSMD1 FAT3 NAV3
Column: IFSO_A_2735376_SM1967.pdf-1-Unnamed_3

Paper: PMC13596927
